Paper: PMC6436215 (part 3 of 8)
Gene lists read by software from the paper's tables and supplementary files (Rummagene). Names were converted to human gene symbols, whatever the organism studied; row order is not kept.

Column: 13073_2019_626_MOESM2_ESM.xlsx-PCM-Unnamed_40
Genes (127): ATP6V1F, B4GALT6, CCN2, CDK9, CHCHD6, CHDH, CLCN7, COL17A1, COPA, CSTB, CYP17A1, DACT1, DLL1, DNM1, DSC3, DYNC1LI1, EHHADH, EHMT1, ELP5, EPHA5, EPS15, ETS1, EVPL, EXOC4, FBXL5, FBXO27, FCGR2A, FGF7, FGR, GALE, GALNT3, GAS6, GBA1, GCG, GLUD2, GNA12, GNG2, GRHPR, GTF2F2, HAUS2, HES1, HEY1, HRH1, HS3ST3B1, HTN3, ICAM1, IDH2, IFI35, IFIT3, IL15RA, IL6R, IL7, ITGA3, ITGB1, ITGB8, ITPR3, JAG2, KAT2B, KCNH8, KRAS, LGALS3BP, LIN28A, LYN, MAGOH, MAML1, MCF2L, MED1, MED15, MET, MFAP4, MRPL24, MRPL41, MRRF, MTHFD2, MYC, MYLK, NDST1, NFKB1, NFKB2, NOS1, NRG1, NTNG1, NUCLEOLIN, P4HA2, PCM1, PDGFA, PFKFB3, PGM1, PGM2, PHB2, PIKFYVE, PLXNA1, PPP3CB, PRPF38A, RAB3B, RAB3IL1, RBPJ, REEP2, RHOQ, RNF2, RNF7, RPA2, RPF1, RPL13, RPL18, RPL27, RPL35A, RPL9, RPLP1, RPS11, RPS18, RPS27L, STAT3, SUGP1, SUMF1, SYNJ2, TAF1A, TBXA2R, TGFB1, TLE4, TLR2, TRAF3, TTR, USP1, VPS45, XDH, ZNF382

Column: 13073_2019_626_MOESM2_ESM.xlsx-PCM-Unnamed_41
Genes (117): ATP6V1H, BCAN, CHPT1, COL12A1, COL16A1, COL9A3, COPG1, COX6C, CTSH, CYLD, CYP27A1, DDB2, DNAJB1, DOK1, DSG2, EEF2, ELAVL1, ENTPD6, EPHA7, ESRRG, EYA4, EZR, FBXW11, FER, FGD4, FHL2, FKBP1A, GALNT15, GALNT6, GBA1, GGA1, GMPR, GNA12, GNA15, GPAT4, GTF2F1, HERC5, HES5, HEY2, HSPG2, ICAM1, IGF2BP1, IL1A, IL1B, IL2RB, IL6, IL7R, INHBE, INPP5J, IRF1, ITGB5, IVL, JAK2, JUNB, KDSR, KLF4, LHX3, LIAS, LPCAT2, MAML1, MAP2K7, MED18, MED22, MET, MGST2, MITF, MMP2, MMP7, MRPL42, MTIF2, MYB, NAT10, NECAP2, NFATC2, NFKBIA, NOC3L, NRAS, NUDT12, ORMDL1, P4HA2, P4HA3, PDGFRA, PGM3, PHF5A, PIP4K2A, PML, POLR1B, PRDM14, PRPS1, PSMA4, RAB7A, RACK1, RIMKLB, RPA1, RPF1, RPL11, RPL13A, RPL30, RPL37, RPL37A, RPS12, RPS23, RPS3A, RPS6, RRAS, RUNX2, SUMO1, SUOX, TAF5, TBC1D1, TGFB1I1, TGFB2, THBS3, TRIM32, UCHL1, UNC93B1, USP34

Column: 13073_2019_626_MOESM2_ESM.xlsx-PCM-Unnamed_42
Genes (119): B3GAT3, BECN1, CLCN7, COL13A1, COL17A1, CPT2, CRYL1, CSK, CTSK, CYP2U1, DDOST, DEGS1, DNAJC5, DSP, DST, EGLN1, ERCC1, ETS1, EXOSC1, EXOSC2, FARP2, FGD1, FLT1, FOS, FOSL1, GAB2, GCNT1, GDF5, GJB1, GLCE, GNAI3, GRHPR, GTF2H1, HABP4, HDAC4, HEXB, HPSE, ICAM1, IFITM2, IL1B, IL2RB, IL6ST, INPP5A, ITGA11, ITGA3, ITGA4, ITPKC, ITPR3, ITSN1, JAG1, JUP, KTN1, LAMA1, LAMB2, LPCAT4, LYZ, MAPK13, MED17, MED23, MED25, MED30, METAP1, MLX, MMP1, MRPS18B, NAPRT, NET1, NOB1, NOP14, NOP56, NPFF, NPHP1, NR2E1, NUCLEOLIN, NUMB, P4HA3, P4HB, PAFAH1B1, PANK3, PDGFRB, PFDN2, PLCG1, POFUT2, POLR1B, POLR3D, PRKAR2A, PRKCQ, PRKG1, RANBP2, REEP2, RGS2, ROR1, RPA2, RPF2, RPL11, RPL13A, RPL18, RPL38, RPL5, RPL7L1, RPS12, RPS15A, RPS29, RPS4X, RRM2B, RRP12, S1PR3, SCG2, SCYL1, TCEA1, TCF12, TFPI, TGFBR2, TIAM2, TM7SF2, TUBB6, USP47, VTA1, WDR36

Column: 13073_2019_626_MOESM2_ESM.xlsx-PCM-Unnamed_43
Genes (116): B4GALT6, BLK, COL16A1, COL9A3, COX5A, CSAD, CSF3, CST3, CYP17A1, CYP3A5, DGKI, DLC1, DSC2, DTX2, ENAH, EPHB2, EXOC2, EXOSC10, EXOSC9, FABP7, FCER1G, FKBP1A, FOXO1, FUT3, FYN, GGT7, GHR, GK, GM2A, GNB4, GNG11, GPC6, GSTP1, HBEGF, HERC2, HMOX1, HSPA4, IFI35, IL18, IL2RB, IL7, IRAK2, ITGA1, ITGA4, ITGA5, ITGB5, ITSN1, IYD, JAG2, JAK1, KLF4, KLF5, LAMC1, LPAR1, LYN, MAP1LC3B, MAP2K7, MCF2L, MED24, MED30, METAP2, MMP17, MRPL34, MRPS25, MYBPC1, MYC, NEURL2, NOC2L, NOP14, NOP58, NR2F1, NR4A2, NRG1, PAK6, PCK2, PCOLCE2, PDCD1LG2, PIK3CG, PKD1, PLA2G15, POLH, POLR1C, PRDM14, PRKACB, PRKAG1, PRKCB, PRPF38A, PTPRC, RBMX, RELA, RPL13, RPL13A, RPL14, RPL22, RPL5, RPL8, RPS18, RPS6, RPS6KA2, RSL24D1, RTF1, SAA1, SALL4, SAP30, SDC2, SEC13, SMG6, TCF4, TGS1, TMED9, TNPO1, TSPYL2, UROS, VCL, WDR75, WNK2

Column: 13073_2019_626_MOESM2_ESM.xlsx-PCM-Unnamed_44
Genes (116): BCAN, CABLES1, COL4A6, COX5B, CSK, CST3, CSTB, CSTF1, CYP27A1, CYP7B1, DNM1, DOCK4, DSC3, DTX4, ENO1, ERAP1, EXOSC9, EZH2, F2RL2, FAH, FER, FYN, GAB2, GALNT12, GLUD2, GLYATL1, GM2A, GMPR, GNB5, GRB7, GRIA1, HEY1, HLA-DPB1, HRH1, HSPA5, IFIT2, IL11, IRAK2, IRF1, IRF2, ISG20, ITCH, ITGA5, ITGB1, ITPKB, JAK2, JUNB, KAT2B, KLK5, KLK7, LHX2, LIMK2, LMAN1, LRP1, LSM10, MAPK13, MED17, MED6, MEF2D, MIS12, MRPL18, MRPS5, MX2, MYF5, NARS2, NCSTN, NFATC2, NOC3L, NOP2, NRTN, NTNG2, NUP155, PAN3, PATJ, PFKFB3, PFN2, PLD2, PLRG1, PLXNA3, POLI, POLR3D, PRKCB, PRKG1, RAC1, RACK1, RBFOX1, RHOB, RHOG, RMI1, RPL13, RPL15, RPL18, RPL23, RPL37, RPL8, RPL9, RPS12, RPS4X, RUVBL1, S100A7, SALL4, SARS2, SEC11A, SEC22C, SEC24A, SEPTIN7, SGO2, SORBS3, SRRM1, THRAP3, TNIP1, TNRC6A, UTP6, WNT2B, WWOX, XPC

Column: 13073_2019_626_MOESM2_ESM.xlsx-PCM-Unnamed_45
Genes (114): BECN1, CAPZB, COPS2, CRYL1, CSTB, CTSH, CYC1, CYP2U1, DEPDC7, DOCK1, DSG2, DVL2, EFNA1, EPHA5, ERAP2, FAAP20, FBL, FER, FGD1, FHL2, GADD45GIP1, GALNT3, GBA1, GMPR, GNG11, GNMT, GPAT3, GPX1, GRIA2, HLA-DRA, HLA-DRB1, HSP90B1, HTR1F, ICAM1, IFIT3, INHBB, IRF1, IRF5, IRS1, ITGA2, ITGA4, ITGB1, ITPR1, JUP, KAT2B, KDR, KDSR, KLK8, LAMB1, LUM, LYN, MAPK13, MAPK7, MATN3, MDM4, MED1, MED28, MEN1, MITF, MMACHC, MORF4L1, MRPS9, MSX2, MYF6, MYO10, NDUFA6, NOP2, NOP58, NPAS2, NPL, NUP188, OXTR, PAN2, PARVA, PDCD11, PFN2, PIK3CD, PKP3, PRDX4, PRDX6, PRKG1, PRPF4, PRPS1, PSEN1, PSMA8, RASA1, REXO4, RPL18, RPL27, RPL35, RPL5, RPS12, RPS15A, RPS6, S1PR1, SDAD1, SEC23A, SEC24D, SERBP1, SFPQ, SFRP1, SH3GL3, SLC32A1, SLC35A1, SOAT1, SRSF5, SUMO1, SYCP3, TOP2B, TYROBP, WAPL, YES1, YWHAQ, ZFPM1

Column: 13073_2019_626_MOESM2_ESM.xlsx-PCM-Unnamed_46
Genes (114): BLK, C1orf35, CD63, COPS3, CST3, CTLA4, CTSH, CTSK, CYP3A5, CYTH1, DLC1, DOK1, DSP, EEF2, EGFR, ERBIN, ERCC1, FANCE, FGF1, FKBP1A, FLT1, GALNT15, GALNT6, GEMIN2, GLB1, GPAT4, GRB10, GRN, GSTP1, HABP4, HMGA1, HSPA12A, HTR1F, IFITM2, IGF2BP1, INHBE, IRF6, ITGA2, ITGA3, ITGA5, ITGA6, ITGB5, ITGB6, KAT2B, KIF13B, KRT1, LAMC1, LAMTOR4, LEF1, LPAR1, MAOA, MAPK3, MBTPS1, MED24, MED4, MMP3, MSL2, MT-CO3, MTA1, MTF2, MYBL1, MYH8, MYO6, NCK2, NDUFAF4, NR4A1, NUP155, NUP42, NUP54, PDE4C, PDGFA, PDGFRB, PGM3, PHLPP1, PLEC, PPL, PRKACB, PRPS1, PSMB5, PTBP1, PTPRC, RGS2, RHOC, RIOK1, RNF2, RPL22, RPL30, RPL31, RPL35A, RPS12, RPS15A, RPS18, RSL24D1, S1PR3, SAA1, SEC24D, SEC31A, SHC1, SHC2, SHC4, SIRT1, SLC35B3, SMAD1, SMS, SSRP1, TAF1D, TCEA1, TCF7L1, TERF1, TOPORS, TTN, VCAM1, WRN, ZNF263

Column: 13073_2019_626_MOESM2_ESM.xlsx-PCM-Unnamed_47
Genes (107): CABLES1, CD74, CRK, CSTB, CTSK, CTTN, CYP7B1, D2HGDH, DPYSL2, DTX2, EIF3D, ENPP2, EPHA1, ESD, F2R, FBL, FGF2, FOXO1, GALNT7, GEN1, GGA1, GLCE, GNB4, GSN, GTF2F2, GTF3A, HBEGF, HERC2, HMOX2, ICAM1, IFITM3, IL12RB2, ITGA1, ITGA11, ITGA2, ITGA3, ITGB4, ITM2B, JAK1, JUP, KALRN, KDR, KPNA4, KRT14, LIF, LINGO1, LPL, LRP1, LRRFIP1, MAPK13, MCCC1, MED30, MITF, MRPL13, MYB, MYH10, MYL1, MYO6, NACA, NCBP2, NDUFB11, NECTIN1, NEDD4L, NF2, NR4A2, NUP160, PAK1IP1, PCF11, PDGFRB, PENK, PHF21A, PLK3, POLR1C, POLR1D, PRKCE, PRKCI, PSMB6, PTPRC, RAB9A, RASGRP3, RHOQ, RPL11, RPL23, RPL35, RPL37, RPL37A, RPS18, RPS4X, SAP30, SEC23A, SEC31A, SEMA3A, SFRP2, SIRT4, SMAD1, SMARCA5, SMPD1, SOD1, SPDL1, STK24, TAF4B, TCF7L1, TEK, TGS1, TNKS, U2AF1, YARS1

Column: 13073_2019_626_MOESM2_ESM.xlsx-PCM-Unnamed_48
Genes (108): CD74, CD81, CSNK1A1, CTSK, CTTN, CXCL8, CYP2U1, DCTPP1, DEPDC7, DPYSL3, DTX4, EIF3G, ERBB3, EVL, EVPL, F2RL2, FGFR1, GAD1, GCNT1, GEMIN2, GLB1, GLMN, GM2A, GNG5, GSTK1, HDAC4, HES5, HLA-DPB1, HRH1, HSPA12A, IFT57, IL18, IL6R, ITGA11, ITGA3, ITGA5, ITGAV, ITGB6, JAK1, JAK2, KIRREL1, KLK3, KRT6A, LAMC1, LPAR6, LPL, LUM, MAP2K4, ME1, MED6, MRPL15, MYB, MYC, MYF5, MYH9, MYL12A, MYL4, NCBP2, NDUFA8, NDUFB5, NECTIN4, NFATC2, NRG1, NUP155, NUP54, PDCD11, PFN1, PFN2, PMM1, POLR1B, POLR3G, PPP1R1B, PRKCD, PRKDC, PSME1, RAB9B, REL, RPL13, RPL18, RPL24, RPL38, RPL5, RPS15A, RPS6, S1PR3, SEPTIN7, SERBP1, SERPINB6, SF3A3, SFRP2, SGO2, SHC4, SLC26A2, SLC38A2, SMAD1, SMAD2, SRSF11, STK26, SUFU, TCEA1, TEK, TGFBR1, TNFAIP6, TNRC6B, TRIAP1, U2AF1, UPF3B, UQCRB

Column: 13073_2019_626_MOESM2_ESM.xlsx-PCM-Unnamed_49
Genes (109): CDH2, CERK, CSNK2A2, CYP2S1, CYP2U1, CYP3A5, DGKI, DHTKD1, DLC1, EEA1, EFNA1, EIF3I, ESRRA, EXOC2, FADD, FAS, GALE, GCNT3, GIT2, GM2A, GNL3, GOPC, GRPEL2, GSTP1, GTF2H1, HEXB, HSPA6, HTR1F, HTT, INPP4B, IRF1, ITGA6, ITGA8, ITGAV, ITGB1, IVL, JAK1, KDSR, KRT19, KRT9, LAMA3, LAMB1, LPAR1, LUM, MAG, MAGI2, MAP3K11, MED11, MMP1, MMP19, MRPL4, MYL11, MYL6, MYO5B, NAGLU, NCF2, NCOR1, NDUFB1, NDUFS1, NOP10, NOTCH1, NR1H2, NRAS, NUP188, NXF1, PAG1, PCOLCE, PFN2, PHF21A, PHF5A, POLR1D, PPARA, PPP2CB, PROK2, PTCRA, RAPGEF4, RBKS, REL, RHOD, RPL13A, RPL24, RPL27, RPL5, RPS12, RRP12, RSL24D1, SDC2, SERPINB8, SERPINE1, SF3A3, SIRT1, SKI, SLC35B3, SMAD4, SNAPC4, SNRPB, SOCS2, SRSF7, SUMO1, SURF6, THBS2, TIAM2, TNFRSF9, TRIM71, TSNAX, TUBB2B, TWNK, USP33, VAV3

Column: 13073_2019_626_MOESM2_ESM.xlsx-PCM-Unnamed_50
Genes (108): CCN2, CDS2, CHCHD3, CYP3A5, DEPDC7, DGKI, DLG3, DYNC1I1, EFNB1, ELMO2, ERAP1, EXOC4, FBXO5, FGD3, FN1, GBA1, GDA, GLS, GPC6, GPHN, GSN, GTF2A2, HADHB, HBEGF, HEY1, ICAM1, IGF1, IL11, IRS2, ITGA3, ITGB1, ITGB2, ITGB6, JAG1, KRT14, KTN1, LAMA5, LDHA, LPAR1, LRRFIP1, MAN2B1, MAP2K2, MED1, MED27, MED6, MLKL, MMP2, MRPL58, MYO1C, MYOG, NCOA3, NDOR1, NDUFB10, NDUFS2, NFYC, NOTCH1, NOTCH3, NR4A1, NRG1, NUP54, PA2G4, PARVA, PAX3, PDE6D, PLCG1, PLRG1, POLR3G, PREX1, PRKG1, PRKG2, PRMT3, PRPF8, RET, RETSAT, RHOF, RNF216, RPL23, RPL27, RPL3, RPS11, RSL1D1, RSL24D1, RUVBL1, SEC24D, SGF29, SGPP1, SKI, SMG6, SMPD1, SNAI1, SNRPB, SNW1, SPHK1, SRSF11, SRSF4, STAG1, STARD13, SYCP3, THOC1, TLR7, TPP1, TXLNA, UBE2R2, USP33, UTP14A, VLDLR, WRN, ZSCAN10

Column: 13073_2019_626_MOESM2_ESM.xlsx-PCM-Unnamed_51
Genes (108): CERK, CHCHD6, CTSL, DGKA, DGKG, DMC1, DYNC1I1, EGFR, ENPP2, EPHA3, ERAP2, ERBB3, FCER1G, FGD4, FKBP1A, GAS6, GGCT, GLCE, GRHPR, GTF3C3, HBS1L, HEBP1, HERC2, HEXB, HEY2, HMGA1, IFI35, IL12RB2, IL1B, ITGA10, ITGAV, ITGB3BP, ITGB6, JAG2, KCNE4, KRT6A, LAMA3, LAMB3, LRP1, MAP2K5, MAP3K1, MAP4K4, MED15, MED23, MMP1, MMP13, MMS19, MRPL9, MYBL1, MYC, MYH9, MYOM1, NCSTN, NDUFB4, NDUFS3, NFAM1, NOX1, NR4A2, NUP133, OGT, PA2G4, PAFAH1B1, PAICS, PCGF6, PDGFRB, PIP4K2A, POLH, PPIL1, PPP2CB, PPP3R1, PRPF4, PRSS1, PSAT1, PTPRA, RGS1, RHOV, RLBP1, RPL27, RPL3, RPL30, RPS15A, RUNX2, S1PR3, SHC1, SHMT2, SLC38A2, SNAP23, SNAP25, SNAPC4, SNRPB, SPARC, SRSF4, SRSF5, SSR3, SUMO1, SYNJ2, TBP, TCF4, TLR7, TNFRSF10A, TNFRSF17, TRAPPC3, USP44, UTP20, UTP3, XRCC5, XRN1, YES1

Column: 13073_2019_626_MOESM2_ESM.xlsx-PCM-Unnamed_52
Genes (102): CHCHD3, CHPF, CUL4B, DGKI, DNA2, EGR1, ENPP2, EPS15, ERBIN, ESRRA, FCGR2A, FOS, GAMT, GFRA1, GGT6, GLUD2, HAUS1, HDAC1, HEXB, HEY1, HSPA12A, HSPG2, IFNGR2, IGF1R, IL6, IL7R, INPP5F, ITGA9, ITGB1, ITGB8, JUNB, KERA, KIF5A, KRT1, LAMA5, LAMC2, LDHB, MAP3K3, MED24, MED9, MET, MMP10, MMP14, MRRF, MYD88, NAPB, NCAM1, NCF2, NDST1, NFKB2, NFKBIA, NID1, NOP2, NOS2, NOXA1, NUP54, PAG1, PAK1IP1, PDCD11, PDGFA, PEX7, PIK3CD, POLI, POU4F2, PPP1R15A, PPRC1, PRSS3, PTGES3, PTPRS, PUM3, RAB11FIP2, REEP2, RPL3, RPL32, RPL35, RPS29, RXRG, SDC1, SERPINE1, SERPING1, SMAD3, SNW1, SOCS2, SPHK1, SRSF4, STARD8, STAT3, TAF1D, TAF4B, TCF12, TEAD2, TERF1, TGS1, THY1, TOPORS, TRA2B, TRAT1, TTK, TUFM, UTP3, WARS1, WLS

Column: 13073_2019_626_MOESM2_ESM.xlsx-PCM-Unnamed_53
Genes (105): CHCHD6, CHPT1, CWC22, DGKQ, DKK1, DOLK, ELF3, ERBB3, ERCC1, EXOC4, FGD4, FOSB, GCFC2, GM2A, GPX2, HABP4, HAUS2, HDAC2, HS3ST1, HSPA6, HTN1, IGF2R, IL12A, IL12RB2, IMPA1, IRF1, ITGA3, ITGB2, ITGB8, ITK, JUP, KIFAP3, KRT14, LAMB3, LIMK2, LPAR1, LRP4, MED15, MEF2D, MLX, MMP13, MMP2, MT2A, MUC5B, MYB, NCAN, NCOA3, NFKB1, NFKBIE, NPC1, NPHP1, ORMDL3, P2RY2, PAFAH1B3, PAH, PAK6, PARVA, PAX3, PDCD11, PDGFRB, PFDN2, PHB2, PLCG1, PPP1CC, PRKAG1, PRKAR1B, PRKCD, PSAP, RAB29, RALGDS, RCL1, REEP2, RHOG, RPL34, RPL37, RPS4X, RPS6, SAT1, SFN, SHC2, SNW1, SOAT1, SRP19, SRSF4, SSRP1, STARD8, TADA3, TARS1, TCEA1, TCF4, TESK1, TGFB2, THBS1, TNFRSF9, TNIP1, TOPORS, TRA2B, UBA52, UPF3B, VLDLR, WDR1, WDR36, WDR43, YKT6, YWHAE

Column: 13073_2019_626_MOESM2_ESM.xlsx-PCM-Unnamed_54
Genes (103): CHPF, CHSY3, CXCL1, DOCK5, DSC2, EPHA1, ERBB3, ETS1, EXOC4, F2R, FAS, FBXO7, FLT1, FZD10, GEMIN5, GMPR, GRB7, HAUS6, HIPK2, HMGB2, HSPA12A, HTN1, IFI35, IL24, IL6, INPP1, INPP4B, IRF2, ITGAV, ITPKB, KAT2B, KISS1, KRT1, KRT19, KRT6A, LAMB2, LAMC2, LRP1, LRRFIP1, MEF2A, MMP14, MMP17, MUC6, MUC7, MVP, MYH9, MYO6, NCOA6, NEB, NFKBIA, NIP7, NLRP1, OSMR, OXTR, PAK4, PATJ, PBX1, PCCB, PDCD6IP, PDGFRB, PFDN2, PGM2, PGM3, PHOSPHO1, PITPNM1, POFUT2, PPP3CB, PRKCD, PRSS1, PXN, RANBP2, RB1, RHOBTB1, RIMKLB, RIOK1, RPL35, RPL4, RPL5, RSL1D1, SALL4, SDC2, SLC27A1, SLIT3, SPHK1, SPRR1B, SRSF4, SSRP1, STEAP3, TAF10, TAF1A, TGFB1I1, TGFB2, THY1, TNFAIP6, TNRC6A, TRA2B, TRAF3, TTF1, TUBG2, TUBGCP4, WDR48, WDR5, WDR75

Column: 13073_2019_626_MOESM2_ESM.xlsx-PCM-Unnamed_55
Genes (102): CHPT1, CLCN7, CXCL2, DSP, EIF3M, EPHB4, EREG, EXOC4, EYA1, FBXW11, FCER1G, FER, FN1, FZD6, GEMIN6, GPAT4, HBS1L, HNRNPA0, HPSE, HRH1, HSPA6, ICAM1, IL6R, IL7R, INPP4B, INPP5B, IRF2, IRF6, ITGB1, KAT2B, KLK2, KRT10, KRT9, LAMA3, LAMC1, LCN2, LPAR1, LUM, MAGOH, MMP2, MMS19, MUCL1, MYBL1, NAGLU, NAMPT, NECTIN1, NFASC, NFKB1, NLRP3, NOB1, NOXA1, NRCAM, PARD3, PATJ, PDCD11, PDGFRA, PFN1, PGR, PHB2, PHC2, PHF21A, PIAS4, PITPNM3, PKP1, PLRG1, PRKACB, PRKG2, PRSS3, PYCARD, RAB11FIP2, RCC2, RHOC, RNF2, RPL35A, RPL5, RPL7L1, S1PR3, SERBP1, SETDB1, SHC1, SLC35D2, SORBS3, SPRR3, SUCLG2, SUPT16H, SURF6, TAF12, TAF1D, THBS2, THY1, TIAM2, TPMT, TRIB3, TRIO, TUBB, U2AF1, UAP1, UBA5, VCAM1, WDR74, WNK3, XPOT

Column: 13073_2019_626_MOESM2_ESM.xlsx-PCM-Unnamed_56
Genes (95): CHSY3, COL15A1, CXCL6, EFNA1, ERBB2, ERBB3, ESRRA, EYA1, EYA4, FCGR2A, FGD4, FLNC, FYN, GLDC, GPX1, HDAC8, HES1, HNRNPA2B1, HS3ST1, HSPG2, IMPA1, IRF2, IRS2, ISG20, ITGA4, KDSR, KLK3, KRR1, KRT14, LAMA3, LAMA5, LAMB2, LIMK2, LRP1, MAPKAP1, MOCS1, MT2A, MYH9, NCAM1, NECTIN4, NFYA, NMI, NOTCH3, NPL, NRAS, NRG3, PCSK1, PDGFRB, PDK2, PFAS, PFN2, PHF5A, PHKG2, PIGK, PIK3CD, PIN1, PKP3, PLD2, PNO1, PRKCE, PTPN1, RHOQ, RLIM, RNF19B, RNF7, RPL11, RPL15, RPL36, RPL8, RPL9, SEPTIN7, SGF29, SHC2, SLIT2, SNAPC4, SP1, SRGAP3, TAF12, TAF1D, TCF4, TEAD2, TFB1M, TIAM2, TLE4, TNRC6A, TTF1, TUFM, UBE2D3, UGT2B7, UPF3B, VCL, WDR36, WRN, YARS1, YWHAQ

Column: 13073_2019_626_MOESM2_ESM.xlsx-PCM-Unnamed_57
Genes (95): CLCN7, COL16A1, CYB5R4, EFNA3, ESRP1, ESRRA, ETS1, EYA3, FAH, FGF1, FN1, FYN, GGA1, GLI1, GSTK1, HES5, HNRNPA2B1, HNRNPD, HSPA1B, HTN1, IFNB1, INPP4B, IRF4, ITGA1, ITGA7, JAK2, KAT2B, KRT6A, LAMA5, LAMB3, LCP2, LPAR1, LUM, MAPK13, MED27, MUC7, MVP, NCAM1, NCSTN, NEDD4L, NOP56, NOTCH3, NR2F6, NR3C1, NRG1, OXTR, PA2G4, PFDN2, PFN1, PHLPP1, PIAS3, PIAS4, PIGN, PIK3AP1, PLA2G4A, PLCG1, PLPP2, PLRG1, POLR1B, PPP1CA, PTPN23, RAP1A, RCL1, RNF8, ROBO1, RPF1, RPL14, RPL24, RPL4, RPL9, RUNX1, SERPINE1, SF3A3, SHC4, SLC25A5, SORBS3, ST3GAL4, SYK, TCEA1, TGFB1, TGFB1I1, TNRC6B, TNS3, TRAF3, TRAPPC1, TRMT6, TSR1, TWNK, UBE2E3, UBE2R2, USP1, VCAM1, VLDLR, XPO1, ZSCAN10

Column: 13073_2019_626_MOESM2_ESM.xlsx-PCM-Unnamed_58
Genes (93): COL16A1, COL22A1, CYLD, EHMT1, ESRP2, EYA4, FADD, FCER1G, FHL2, GAB2, GAS6, GGT7, GNB4, GSTP1, HNRNPDL, HNRNPH1, HPSE, IFI35, IGFBP3, INPP5J, IP6K1, ISG20, ITGA2, ITGB1, KRT8, LAMB3, LAMC1, LEF1, LINGO1, LPIN3, LUM, MAP1LC3B, MASP1, MED30, MED31, MYH9, NCAM1, NME4, NMRK2, NOTCH1, NRG1, OTUB1, PAK6, PARVA, PDGFA, PFN2, PGR, PIK3C2B, PIK3R3, PIP4K2A, PLAT, PLB1, PLPP6, PLXNA1, PMAIP1, PNPLA3, POLG2, POLR1C, PRDX6, PTAFR, PXN, RGS20, RIOK1, RPF1, RPF2, RPL15, RPL37, RPL5, RRAGA, RUNX3, SHC1, SLC26A2, SMAD5, SMARCC1, ST6GAL1, TAF10, TGFB1, TGFB2, THBS3, TNFRSF10A, TNRC6C, TRAPPC3, TSR1, TTF1, UBA52, UBXN1, UPF3B, VAMP3, VEGFA, WDR1, WDR5, WLS, XRN2

Column: 13073_2019_626_MOESM2_ESM.xlsx-PCM-Unnamed_59
Genes (91): COL22A1, COL9A1, DARS1, ELF3, EVPL, FCER1G, FCGR2A, FLT1, GDF5, GGA1, GLUD2, GRHPR, HADHB, HNRNPH1, HNRNPR, HSPA1B, IL11, IMPA1, IRS2, ITGA2, ITGA6, ITGB3BP, ITPK1, KRT9, LAMC2, LPAR1, LPIN1, LRRK2, MAP1LC3B, MAP2K3, MCOLN1, MED6, MFAP4, MOV10, NDEL1, NEDD4L, NMNAT1, NNT, NOTCH3, PARVB, PATJ, PAX6, PDGFA, PGM2, PIK3R2, PITPNM1, PKMYT1, PLA2G10, PLAU, PLK3, PML, POLG2, POLR1D, POU4F1, PPAT, PRKACB, PRKCA, PTK2B, RAB27A, RELN, RGS4, RPF2, RPL11, RPL3, RPL4, RPL8, RRAS, SATB2, SFN, SLC27A1, SOCS5, SPARC, SRSF7, ST6GALNAC2, TCF4, TGFB3, THBS4, TNFRSF1A, TNFRSF21, TWIST1, TXLNA, TXN2, UBXN1, UBXN7, UPF3B, USP28, VARS1, WDR1, WIF1, WNT5A, YWHAQ

Column: 13073_2019_626_MOESM2_ESM.xlsx-PCM-Unnamed_60
Genes (90): COL9A1, COL9A3, DCAF10, ENTPD3, FA2H, FCGR2A, FGD1, FGD4, FYN, GFRA1, GGT7, GPX1, HARS1, HBEGF, HNRNPK, HSPA13, IFI30, IL12A, INPP1, ITGA7, ITGB4, ITPKB, JAK2, LAMA3, LCN2, LIMK2, LPAR3, MAD1L1, MAP2K6, MAPKAPK3, MFGE8, MGAM, MMP2, MRPS10, NECAP2, NLRP1, NME4, NMRK2, NPAS2, NRTN, PDGFA, PDGFRB, PGM3, PKP1, PKP3, PLA2G12A, PLAT, PLAU, PLAUR, POLM, POLR1B, POU4F2, PPIL1, PPIP5K1, PRKAR1A, PRKCD, PRKCE, PRPF4, PTPN13, RAB7A, RHOC, RPL11, RPL13A, RPL5, RPLP1, RPS12, S1PR1, SEC22C, SIGIRR, SMARCD3, SNW1, SRGN, SRSF11, TAF5, TCF7, TGFB1I1, TGOLN2, THY1, TNFSF10, TRAF3, UBE2R2, UBXN7, UTP11, VCAM1, VIPR1, WDR5, WNT5A, WNT5B, YARS1, ZYX

Column: 13073_2019_626_MOESM2_ESM.xlsx-PCM-Unnamed_61
Genes (88): COL9A3, COPA, DDB2, EPC1, FADD, FGD1, FGD4, FHL2, GAB2, GIT2, GLCE, GRN, HAUS1, HEXB, HNRNPM, IARS1, IFIT2, IL6, INPP4B, ITGA9, ITGB6, JAM2, KAT2B, LAMA5, LPAR3, LPAR6, MAP3K1, MCOLN1, MED15, MFAP5, MIB2, MITF, MRPS24, NDST1, NLRP3, NMNAT1, NNT, NPPC, NRG1, NSUN2, PFKFB3, PHGDH, PIK3CD, PKP2, PLAUR, PLXNB1, PML, PNMT, POLR1D, POLR2I, POLR3G, PRMT3, PROS1, PRSS8, PSMB8, PSMC3IP, PTPN6, PVALB, RAB11FIP3, RASA1, RIPK2, RPL14, RPL35A, RPLP1, RPS15A, RPS25, RRP9, S1PR3, SEPTIN7, SLC26A4, SMPD1, SRSF5, TAC1, TCF7L1, TCN1, TGFB1, THBS1, THBS2, TLN1, TRADD, UBE2D1, UBXN7, UPF3B, WDR3, WIF1, WNT5B, XPOT, ZKSCAN4

Column: 13073_2019_626_MOESM2_ESM.xlsx-PCM-Unnamed_62
Genes (90): COPA, COPG1, DIMT1, EPHA1, FGD3, FLT1, FN1, FOS, GAB2, GAPDHS, GLUD2, GNS, GSN, HAUS6, HEY1, HNRNPR, IGF1R, IL7, IMMT, IRF2, ITPR3, KDR, KDSR, KIF18A, LAMA1, LAMB3, LPAR6, LRP4, MEF2A, MEF2C, MID1, MOSPD2, MRTFA, MTMR4, NID1, NMRK2, NPAS2, NRG1, NUMA1, PAFAH1B1, PALS1, PDE4B, PFKP, PKP3, PLAU, PLEC, POLR3G, PRKAG1, PRKCD, PRKX, PRODH, PSMC2, PTGS2, PTPN23, PUM3, RAB3C, RAD52, RASA1, RBM22, RDX, REL, RNF20, RPL15, RPL37, RPS12, RPS18, RPS29, RSL24D1, S1PR3, SAT1, SCARF1, SERPINB6, SLC26A6, SNRPB2, TGFB2, TGS1, THBS4, TNFAIP6, TNFRSF9, TNRC6B, TPM4, TRAF7, UBE2G1, USP14, UTP6, VAV1, WDR36, XYLT2, YARS1, ZFPM1

Column: 13073_2019_626_MOESM2_ESM.xlsx-PCM-Unnamed_63
Genes (88): CRADD, CRYL1, DIS3, EPRS1, FGD4, FYN, GAB2, GAD1, GAPDHS, GGT7, GPC6, GPX1, GSTK1, HLA-A, HLTF, HNRNPU, IL18, IL7R, IMPDH2, ISG20, IVL, KIF13B, LAMB2, LAMC2, LCP2, LIF, LTB4R, MAP2K4, MITF, MMP7, MUC7, MYO9B, NCALD, NCF2, NINL, NNT, NUDT4, NUP133, PAFAH1B1, PDGFA, PFKFB3, PKM, PKP4, PLAUR, PML, PRKAR1A, PRSS8, PSMB4, PTK2B, PTK6, PTPN12, RAB1A, RALGDS, RASGRP1, REEP2, RGS20, RIOK1, RMI1, RNASEL, RNF2, RNF7, RPL22, RPL37A, RPS15A, RPS20, RPS25, RPS6, SDC2, SEC13, SH3GL1, SH3KBP1, SNAPC4, SPARC, TAF10, THBS2, TIAM2, TRPV4, TSPYL2, UBA52, UBE2H, UBE2V2, UCN, VCP, WAPL, WDR75, WNT10A, YARS2, YKT6

Column: 13073_2019_626_MOESM2_ESM.xlsx-PCM-Unnamed_64
Genes (84): CRYL1, CTLA4, DLG1, ETFDH, FOSB, GAPDHS, GAS2, GGA1, GHR, GRB10, GRN, GSTP1, HPRT1, HSPA12A, HSPD1, IRF5, ITGA11, ITGB3BP, ITPK1, JAG1, KIF3A, LCN2, LEF1, LPAR1, LPIN3, LYN, MAPK12, MMACHC, MX2, NCK2, NCOA3, NDEL1, NPL, NUDT16, NUP85, OAZ2, PALS1, PCM1, PDGFC, PDGFRA, PFKM, PLAUR, PLXNB1, PPP1R15A, PRKCQ, PRKG2, PSMD3, PTPN6, PTRH2, RAB27A, REST, RHOBTB3, RIMKLA, RNF41, RORC, RPA2, RPF2, RPGRIP1L, RPL23, RPS18, RPS28, RPS4X, RPS6KA1, RRP9, SAFB, SEC24D, SERPINE1, SHC4, SLIT3, SPP1, SPRY2, TCN1, TLN1, UBE2N, UGT2B7, USP34, VCL, WDR36, WNT4, WNT7A, YARS2, YY1, ZAP70, ZFHX3

Column: 13073_2019_626_MOESM2_ESM.xlsx-PCM-Unnamed_65
Genes (75): CSF3, CTNNB1, DNAJC8, FASN, FOXA1, GBA1, GGA1, GGT7, GNB4, GSN, HADHB, HEXB, HSBP1, HSPA6, ILF2, IRF6, ITGA3, ITPKB, JAG2, KARS1, LGALS3, LIMK2, MAP2K3, MAP3K3, MED27, MIB2, MTMR10, NDST2, NECAP2, NEDD4L, NFKB1, NFKBIA, NXF1, OAZ2, PAG1, PCOLCE, PDGFRB, PFN2, PHC2, POLR3G, PPL, PRKAG1, PRPF38A, PTPN1, RAB14, RAB4B, RARA, REL, RGS19, RPL11, RPL27, RPS29, RPS6, RXRA, S1PR3, SAP30, SCG3, SEC31A, SERPINA1, SF1, SGPP2, SLC26A2, SLC35D2, SNAP23, SNRPB2, SPRY2, SPTBN1, TNC, TNFRSF14, UTS2, WDR43, WDR46, WNT5A, WNT7B, YEATS4

Column: 13073_2019_626_MOESM2_ESM.xlsx-PCM-Unnamed_66
Genes (75): CST3, CTSF, DPH3, FBP1, FYB1, GGT7, GLCE, GNPDA1, GSTK1, HERC2, HGF, HSPA13, HTN1, INO80, ITCH, ITGA5, JUP, KAT2B, KDM1A, LGALS3BP, LPIN3, MAP3K1, MED8, MIS12, NAGLU, NEDD1, NEURL1, NFATC2, NFKB1, NPAS2, PARD6A, PDGFRA, PFN2, PHC2, PIK3CD, PIKFYVE, PLCG1, PLK3, PPBP, PRKCA, PRKCI, PXN, RAB25, RAB5C, RBM28, RET, RHOC, RHOG, RICTOR, RIMKLB, RPL13, RPL18, RPL31, RPS3A, RPS4X, RUVBL1, SAA1, SEC11C, SF3B5, SFRP1, SIN3A, SLC27A2, SLC35B3, SMAD1, SOCS2, SORBS3, SP100, SRGAP1, SSRP1, STAT6, TNFRSF1B, TPM1, WBP4, WDR75, ZYX

Column: 13073_2019_626_MOESM2_ESM.xlsx-PCM-Unnamed_67
Genes (72): CTLA4, CTSK, DPH5, FECH, FZD10, GHR, GLUD2, GNPDA2, GPAT3, GSTP1, HGS, HLA-DPB1, HSPA4, ICAM1, ITGA2, ITGAV, KAT6B, KDSR, KIF13B, KIF5A, LPCAT2, MAP3K1, MAPKAPK3, MIB2, MMP1, MMS19, NCK2, NFKB1, NIPAL4, NOD2, NPL, OPHN1, PCF11, PENK, PIK3CD, PKM, PLAUR, PLB1, PLN, PSMA3, PTHLH, RAB7A, RAC1, RAD9A, RASA1, RHOB, RHOG, RIOK1, RPL13A, RPL32, RPS4X, RPS6, RPS6KA1, S1PR1, S1PR3, SDAD1, SERPINB6, SMAD7, SMARCD2, SNAP25, SNAPC4, SOCS5, SPP1, SPRY2, SREBF1, STARD13, SYK, TAF1D, TNFRSF21, TPM2, WNT5A, XRN2

Column: 13073_2019_626_MOESM2_ESM.xlsx-PCM-Unnamed_68
Genes (75): CTSF, CTSL, DPYD, FGFR4, FZD6, GK, GPAT3, GPAT4, HADHB, HIPK2, HLA-DRA, IFI35, IGF2BP1, ITGA6, ITGB1, KDM1A, KIF5C, KRT14, LIF, LYZ, MBP, MLX, MMP10, MYH10, MYO6, NEURL2, NOD1, NRG1, PAG1, PAK6, PDCD4, PHC2, PLAUR, PLCG1, PLEK, POFUT2, POLE4, POLR1D, PTGES, PXN, RALB, RGS2, RHOD, RND1, ROBO2, RPL18, RPL35A, RPL37, RPS6, RPTOR, RRP12, RXRA, S1PR5, SAA1, SDC2, SH3KBP1, SMARCE1, SMPD1, SNRNP40, SPARC, SPHK1, SPTBN1, ST8SIA2, STARD8, STAT4, SUDS3, SUPT20H, SYK, TAF1D, TCF7, TFB1M, TOLLIP, TUBB, YARS1, YES1

Column: 13073_2019_626_MOESM2_ESM.xlsx-PCM-Unnamed_69
Genes (74): CTSK, CYP2U1, EBI3, FH, GDA, GLUD2, GPAT4, GPX1, HERC2, HLA-B, HSD17B12, IRF2, ITGB3BP, ITGB4, JAK1, KLC1, KMT2A, KRT6A, LPIN3, MEF2A, MEF2D, MMP13, MMP14, MYO1C, NECTIN1, NFATC2, NRG1, NUP37, PATJ, PAX3, PIK3R3, PLK3, POLR3D, POLR3G, PPFIA2, PPP2CB, PRKCA, RAC1, RBPJ, RDX, RHOF, RHOQ, RNMT, RORC, RPL14, RPL23, RPL37, RPL4, RSL24D1, SART1, SDC1, SDC2, SEC24D, SFTPD, SHC3, SNU13, SPHK1, SRGAP1, SRGAP3, ST3GAL4, ST8SIA3, STAM2, STX4, SUPT7L, SYK, TBL1XR1, TFB2M, TGFB2, TGS1, THOC5, TRAF6, TUBB2B, YARS2, YWHAE

Column: 13073_2019_626_MOESM2_ESM.xlsx-PCM-Unnamed_70
Genes (74): CTSL, DEPDC7, EGFR, FKBP4, GPAT3, GPX1, GRB7, GRIK2, GRN, HLA-DPB1, HSPG2, ICAM1, IRF4, IVL, KBTBD6, KERA, KNL1, KPNB1, KRT8, MAP2K3, MITF, MMP1, MMP17, MMP2, MYO9B, NECTIN4, NGFR, ORC3, P2RY2, PGR, PI4K2A, PLN, PLXNA1, PMVK, POLR3G, POLR3GL, PPFIA3, PRKACB, RASA1, RHOV, RPL27, RPL37A, RPL38, RPL5, RPS6KA2, RPS6KB1, RXRG, S100A10, SAP30, SDAD1, SEC31A, SEPTIN7, SF3A3, SGPL1, SLPI, SMAD7, SNW1, SRGN, ST6GAL1, STAM2, STX1A, SURF1, TAF1D, TAF6, TBXA2R, TGFBR2, THBS1, THBS2, THRAP3, THRB, TRMT6, TSPO, TUBG2, YES1

Column: 13073_2019_626_MOESM2_ESM.xlsx-PCM-Unnamed_71
Genes (74): CTSZ, DGKG, ELL2, FLAD1, GPAT4, GRN, GSN, GSTP1, HES1, HLA-DRA, IAPP, IFNGR2, ISG20, JAG1, KIF2A, KPNB1, LAMA3, LAMB1, LBR, MAPKAPK3, MMP1, MOSPD2, MX2, NCF2, NCSTN, NOD1, NPAS2, PAFAH1B1, PAK6, PIK3CD, PKP1, POLB, POLR1D, POLR2F, POLR3GL, PPARGC1A, PRKAR2B, PRKCA, RB1, RGS4, RPL32, RPL7L1, RPS11, RPS6KA3, S100A8, SAA1, SAT1, SCNN1A, SDC2, SERBP1, SERPINE1, SGPP2, SHC1, SNRPB2, SOCS2, SPINK5, SRSF7, ST6GALNAC6, STAT1, STAT5A, TAF1D, TBL1XR1, TCEA1, TEK, THY1, TIAM2, TNFRSF10A, TNFRSF1B, TNNC2, TP53INP1, TSR1, TTF1, UBE2L6, UGT8

Column: 13073_2019_626_MOESM2_ESM.xlsx-PCM-Unnamed_72
Genes (73): CYP2U1, DGKI, EPAS1, FLT4, GPD1L, GRAP2, GSN, GSTP1, GTF2F1, HPSE, HS3ST1, IFITM2, IGF1R, JAG2, KAT2B, KLHL13, LAMA5, LAMC1, LARS1, LEMD3, MEF2A, MMP17, MUC7, MYD88, NDEL1, NOD2, NPR2, PDGFA, PIKFYVE, PISD, PKP2, POLR1C, POLR2L, POLR3G, POLR3H, PPIB, PRKCB, RELA, RHOC, RPL35, RPS12, RUNX3, RXRG, S100A9, S1PR3, SDC4, SEC24D, SEMA4A, SF1, SFRP1, SH3KBP1, SLC25A10, SLIT2, SOCS5, SSRP1, ST14, STAT1, STAT6, SUMF1, TCF3, TGFB1, TGS1, TNFRSF1A, TNFRSF21, TNIK, TNS3, TSPOAP1, TUFM, UBA52, UBE2L6, USP11, WBP4, WDR43

Column: 13073_2019_626_MOESM2_ESM.xlsx-PCM-Unnamed_73
Genes (73): DEGS1, DOCK4, EPHA2, FOXA1, GSN, GSTK1, HAS2, HLA-DPB1, HSD17B12, HSPA1A, IGF2R, JUNB, KDSR, LAMA1, LAMB3, LEO1, LPAR1, LSM6, MEF2C, MYO9B, NAGLU, NCSTN, NDST1, NEDD1, NOTCH1, NUDT4, PFKP, PKP1, PKP3, PLAUR, POLR3G, POLR3K, PPARA, PRKAG1, PRKCD, PRPF19, RHOC, RHOQ, RPL35A, RPS15A, RPS18, SAMM50, SDC1, SEC24D, SEC31A, SEPTIN7, SHC1, SHC4, SIGIRR, SLC27A2, SLC5A6, SMARCD3, SPHK1, SRRM1, SSU72, SYK, SYNJ2, TAP1, TCN1, TFAP2B, TGFB1I1, TNFSF10, TOPORS, TRIO, TRMT1, TTN, TUBB, UTP6, VCL, VPS37A, WDR3, WDR5, XPC

Column: 13073_2019_626_MOESM2_ESM.xlsx-PCM-Unnamed_74
Genes (73): DEPDC7, DYNC1I1, EPHB2, FUT3, GSTK1, GSTP1, HADHB, HEY1, HLA-DRA, HSPA1B, HSPG2, IL12A, IL12RB2, JUP, LAMC2, LARS1, LMNB1, LPIN3, LUM, MAD2L2, MGAT1, NCK2, NCSTN, NECAP2, NFKB1, NLRP1, NOTCH3, PAG1, PGM1, PLD2, PLXNA1, POLR3GL, POT1, PPL, PRKAR1A, PRKD1, PYGO2, RHOG, RPL37, RPS23, RPS25, S1PR1, SCAP, SDC4, SEC31A, SERPING1, SLC27A4, SLPI, SMAD3, SMAD7, SMPD2, SNAP23, SOCS2, SRSF4, SUGP1, TARS1, TCTN1, TEAD3, TGFBR1, TGFBR2, THRA, TLE1, TRADD, TWNK, UBA52, UBE2V2, VDAC3, WAPL, WDR19, WDR46, WDR75, WNT5A, ZYX

Column: 13073_2019_626_MOESM2_ESM.xlsx-PCM-Unnamed_75
Genes (68): DGKG, ELMO2, ERAP1, GEN1, GSTM4, HBEGF, HERC2, HLA-DRB5, HYAL2, IFI30, IFNGR2, IL15, IL24, KDM2A, LIMK2, LMAN1, LRAT, LSM6, MFAP1, MGAT4B, MID1, NDUFS3, NECTIN2, NEDD4L, NOX5, NUP188, ORMDL2, PGM2, PIKFYVE, POLR3H, PPIB, PPL, PRKCI, PRKG2, PRL, RCC2, RIPK2, RPL37A, RPS4X, RRP36, SCO2, SFN, SHC1, SHC2, SLC35A1, SMUG1, SNAP23, SOCS5, SP100, SPRY2, SPTLC2, SUGT1, TANK, TCTN2, TGFB2, THOC1, TICAM1, TIMP3, TMED9, TNRC6C, TRPC6, UBE2D3, UCKL1, VAMP4, WDR36, WNT10B, WNT2B, WNT5B

Column: 13073_2019_626_MOESM2_ESM.xlsx-PCM-Unnamed_76
Genes (68): DGKI, ENPP2, ERAP2, GGCT, HADHA, HERC2, HIPK2, HS3ST1, ICAM1, IFIH1, IGF2R, IL6, IL6R, KRT1, LTV1, LYN, MAD2L2, MAP2K3, MINPP1, MIS12, MMP14, NEDD4L, NEK6, NPAS2, NUDT4, NUP43, ORMDL3, PGM3, PLK3, PPIB, PRKAG1, PRKCE, PSEN1, PSMB4, PTPRZ1, PXN, RCL1, RPL5, RPS6, RSL24D1, S1PR1, SDAD1, SLC20A2, SMAD2, SMAD5, SP100, SPARC, SPP1, SPTSSB, SQSTM1, SRGAP3, SRR, TAX1BP3, TIMM44, TIMP3, TLN1, TLR2, TNFRSF11B, TNS3, TOP2B, TOPORS, UGT8, VAV1, VPS37B, WDR43, WIPI1, WNT5B, XRCC5
